Source: Rummagene, which extracts columns of genes from supplementary tables. Genes are given as human symbols even where the study used another organism, and not in the table's order.

Genes (1667): GBP4, RFTN2, CARD8, SCN7A, SNCAIP, CTBP2, NSDHL, ZNF416, ZNF652, PLEKHS1, BLTP2, AMPH, RPS3A, HECTD2, FAM91A1, AKAP7, AK3, LAMTOR1, RBM41, ALKBH4, PAX7, SLC18B1, ADAMTS2, CRCP, AFF2, CYP2A7, MYOG, VIPAS39, IQGAP3, BCL11A, DPPA4, KIAA0513, CDH6, PABPC1, NOL12, KCNJ13, INMT, AHCYL1, RASAL2, FGF5, PRDM1, S100A3, ABCB5, ARHGAP26, CXCL2, ICA1L, CLRN3, NOS1AP, SLC1A2, POC5, SRRM4, PLPPR5, MOBP, GPRIN3, ITPRID2, PRSS35, CEMIP, BBS12, SIGMAR1, RPS3, ABHD4, SNAP29, S100B, MIPOL1, SLC25A24, MEX3C, S100A14, CCSAP, WIPF3, TNFSF11, ATM, TM9SF4, FCGR2A, SRSF1, CFAP20DC, BMP7, CTSC, PTGER3, ZNF527, WDR7, SLC5A5, HMGN1, PRR23A, PSMB2, ABCA3, CDH23, FBXO41, TRIM65, PDGFA, SPAG11B, PDE4C, PHACTR3, ZNF519, ENSA, MYLK3, STRIP1, EFR3B, RPL39L, DSC3, KCNJ8, TRIQK, BRD3OS, NHP2, HORMAD1, RAB33B, STC1, ATP13A5, PIGK, SRD5A3, CRPPA, HSCB, ATAD3C, KPNA4, AQP4, PSCA, MECOM, TFR2, SLC34A2, FGF11, CHL1, RNF214, TRANK1, TRABD2A, CFHR5, YWHAB, ZNF431, PFKFB2, RIPOR2, MIMS1, ZNF493, ZNF514, SRP72, GTF2H3, RNF2, PPA2, KLF10, GNAO1, ICA1, CDC14B, NCBP3, FKTN, PRELP, STK4, HECTD3, RSL1D1, AQR, MPO, METTL13, TRA2A, SSTR2, PGAP1, SRI, ZMAT3, ROBO1, EGLN3, SH2D6, AFAP1L2, MEF2D, IL13RA1, NAALAD2, CNOT1, SPTLC2, HP1BP3, P2RX7, TSPAN2, MR1, NAA15, FCER2, TPT1, PARP11, PDLIM5, IL17RB, KREMEN1, C5orf47, MYCBP2, BANK1, KCTD7, CAMK2D, FBXO32, OGFOD3, ZNF700, YWHAZ, ZNF266, TUBA3D, CAVIN1, DIAPH1, PPIAL4G, ZNF587, ALDH5A1, IFNW1, LDHB, CAPZA1, MIEF1, RPL18A, PBRM1, DCLK2, ARID3A, GAREM2, POM121, TM9SF2, FLCN, SP6, ADAM22, CENPB, MSS51, OR52J3, VPS13A, PPIAL4A, H3C12, TOR1AIP2, HDLBP, SERTAD2, E2F4, MAP3K12, SGPL1, RTL4, OR4C3, DMC1, NDE1, PKIG, IKZF1, TMEM256, TMEM267, FAM161A, ZNF276, SLCO1A2, TRIM47, NKTR, ZIC5, NFYB, FGL2, NRIP1, MXD1, BPIFB1, CHST6, TRIM9, ADGRB2, CRIPT, RBPJ, PRKCG, SUPT5H, HUWE1, EIF2AK4, ZNF69, KIAA0825, GSTM2, KCNC1, DNAL1, CCDC9B, SYT6, IFI16, ZNF793, ZNF169, DNASE1, XKR3, COPS2, ZCCHC18, STRAP, OTUD3, TDP1, HEPACAM, BICD2, NEMP1, ANKEF1, ACBD7, ATP11B, PDIA3, POLR3GL, DYNC1LI1, GOLGA7B, TTLL12, MOGAT3, RAP2B, SERPINE1, ERLIN2, HINT3, DBN1, OPA3, NAIF1, KRT4, RAD23A, ZNF704, ALG11, STON2, LITAF, STEEP1, CACNG4, ACADS, DNAJC25-GNG10, NFIB, TUBA8, SLC19A2, AGMO, ZBED1, TNRC18, CDK5R2, OR52W1, CPEB1, NLRP3, SFMBT2, ZMYM4, ZKSCAN8, GLDN, PCDH8, USP8, AFG2A, IFNL1, BMS1, ABCC5, CSTF1, MUC20, HDAC2, PAQR8, PPP3R1, MEA1, GPR137, DNAH11, RAB5B, APLP2, CHML, NLRP5, NCF4, CXorf65, PRDX1, TTC38, RNF213, PPM1H, RAB27B, SPDYA, ADGRG3, DMAC2L, LDB1, FUNDC2, NHSL1, FLRT3, TMEM108, PAPPA2, CALM3, FGFR1OP2, DTD1, CHDH, NEXMIF, DCTN4, UBA6, EIF5AL1, FBXL14, RPP30, KLHL5, RASSF6, FANCA, PACSIN1, ERBB4, CCNDBP1, TUBA1A, MRPL37, CCBE1, HSP90B1, NIP7, ALPK2, GABBR1, SEC31B, TNFSF4, RBFOX3, USP14, CDC123, PPM1E, MCAM, SLC24A1, TXNDC5, DAP3, PYHIN1, PCBP2, TMEM138, ATCAY, VWA8, OR9Q1, PIK3C2A, LRP4, ITCH, TRIM36, GPC6, GOLGA1, CUL2, SUN2, G2E3, CD109, GUCY1A2, DHRS2, SLC60A1, DAPP1, STAM, ZNF662, LYRM7, GALNT13, ATG2B, PI4K2A, PPIAL4D, SLC17A8, SEC14L5, AXL, LHFPL3, RPS27, PCYT1A, MYO10, SIL1, SDC4, CDC42SE1, ARFGEF3, DGKH, SCRN1, PPP1R12B, CDHR3, TPD52, RPS12, SHISA9, KRTAP5-8, DDB1, FZD3, DIP2C, TMOD2, AHI1, ARID4B, DNAJC21, S1PR3, PTPN14, PPEF1, MMAB, NXF1, PYCR1, HES7, TNRC6B, C4orf46, CORO2A, CCDC117, PLA2G2A, CYP2B6, KLHL28, CREM, PDE4A, NADK2, NLRP12, GARRE1, COPA, OR10T2, VNN2, STT3A, IL11, CORIN, SPECC1, DHRS3, TCAIM, ABL2, HSD11B1, EFCAB14, HNRNPL, TCEAL7, DHX40, LRRC41, IL1R1, HUS1, MTCL2, STOML1, FAM8A1, ZNF484, SNRPD1, KLF13, ZNF24, PRLR, GDAP2, RPL39, PRAMEF10, RBBP8NL, CREG2, PRMT2IP, GRIN2A, ATP1B2, TLK2, BUB3, GNAI3, HAS3, ANKAR, BORCS5, RPL26, ZBTB8A, FMO2, PDLIM7, GARIN3, KDM1A, MIGA1, RPS27A, KIF3B, BORCS7, SETD5, SDCBP, MAP1B, INHA, C20orf204, MCM4, STBD1, HSPG2, FAU, ABCA5, TCEAL6, C18orf32, OPRK1, ARHGAP31, ACOT4, STAT3, MIA2, CERS2, KPNA2, ABCA1, PTPN13, FNIP1, LRRC52, CANT1, FOXK1, BACH2, BRF1, KCNJ5, PAFAH2, PRDM6, CEPT1, CLDN2, SLITRK5, GCNT1, TRPM7, SLC25A37, NR2F1, SKIL, XAF1, ARNT, CHCHD5, MYL2, CDKN1A, CRX, ZZZ3, IMMT, EXOC8, XPO6, ZC3H7A, FABP2, GPR82, PTGS2, SLC38A1, ZNF680, DAZ2, XIAP, MSI1, ZNF385A, RPL37, WNT2, SLC46A1, KIAA1614, ITGB1, BRIP1, NPTXR, MAB21L1, MUC3A, ERAP1, SRP19, ZNF740, ASB2, FAM163B, YJU2, PAEP, PHF20L1, POLR3B, QRICH1, CLSPN, SMARCD1, CCNG1, ACVR1C, NDFIP2, EDDM3A, DNPEP, C11orf58, TNPO2, SNAI2, KLHL24, DNMT3A, FANCD2, CISD2, SLC26A2, WDFY2, TOX4, PAFAH1B1, ACOT2, SEC22B, B4GALT7, THEMIS, ALG10B, IL22, GRM5, PFN2, GIMAP2, CHP1, BNC2, SDR16C5, C19orf38, PDE7A, CNTN4, SMC4, PRPS1, RUNX3, TMEM268, JAK2, GIMAP5, TAOK1, TTC39C, UBE3A, PGPEP1, TPI1, MED14, DCN, STYX, NCAPG2, DCDC2, ABHD17B, IPO7, AADACL3, UBOX5, PRR9, OGG1, SCAND3, POLH, HMGB2, KIF1C, PTPRT, CLTB, LPP, ACYP1, POM121C, OR5M3, HELZ2, GIPC2, RIT1, SLC29A2, IBA57, EIF4G2, ZDHHC20, ARHGAP4, DUSP10, SECISBP2, FBXL20, ZNF585A, ATP6V0B, NUP50, HECTD1, BTRC, EIF4B, PPIAL4C, CCDC6, ATP8B2, DCAF10, LIN28B, RPL35A, AMBRA1, PRKD3, DNAAF8, GLI2, DAZ3, RUFY1, USP48, KCNAB1, BUD13, TRIM58, ZNF362, SMU1, NDUFA1, ZNF674, USP31, ZNF714, ZBTB44, KDM6A, NUTF2, ZNF626, PSME4, UBE2D4, SORBS1, ZNF705D, AMPD2, CASS4, NCEH1, ATP6V0A4, ARGFX, NUDCD1, PML, UBE2R2, TIPE1, FBXO10, TRIM35, PLA2G4C, BLOC1S3, DCT, MIMS2, TAMALIN, SORBS3, IAPP, SPATA13, EBF3, ELAPOR1, SP1, RBM33, TCTN2, LCTL, EPM2A, NCMAP, GABRG1, SLC8B1, ADAMTSL1, DELE1, RAP1GDS1, CSNK1E, RUFY2, TMEM132C, ATP2B1, ABCA12, DPH2, CTSB, ENAH, FAM217B, THRAP3, SULT2A1, TNIK, HBS1L, KCNMA1, SGK2, TXN, TUBA1C, GPHRA, MYO1B, ZNF829, TUBA1B, GFOD1, GNB4, GIT2, LPAR4, NDUFA7, ACTG1, NTRK3, CTXN2, STXBP5L, ZNF562, SLAIN2, COPE, FGD4, UTP14A, MAP3K20, TDG, ADAM9, GIGYF1, FCRLB, EI24, EMC4, PCDH7, CSMD1, EFNB3, MICOS10, RACK1, SPTBN4, MAPK10, RNFT2, NOCT, ERCC6L, CMKLR2, ZNF197, GRIP1, SWT1, SLC35E2B, DCBLD2, MRPL54, GATA4, GAS2L2, PACS2, SLITRK4, PTPRS, HIP1, RPL41, OTOP2, GNAL, OR5AP2, CIAO1, FOXQ1, FOXO3B, ZC3H13, RPL30, TOMM20, PDCD7, ANKRD36, DNM1L, FRMD4B, TOP1, GSG1L, PABPC1L2B, PRKCD, DHRS7C, ARHGEF10, MAVS, PM20D2, EIF5A, DDX46, LOX, SNRNP200, LEF1, HAND1, RNF26, PIGS, ARHGEF39, EPHA5, RPS24, CNP, SCN4B, EGFR, ETV6, TADA3, RAB15, RNF212, GPR78, MICAL3, KANSL1, C7orf57, AKAP11, APLF, AGXT, OR8S1, ZNF491, SFMBT1, CDK12, DUSP16, SSR1, CSMD2, ZNF585B, DAPK1, ANKRD13C, UBE2K, EP300, CDT1, PLA2G7, DNAJC15, NCOA7, TPM3, CCL22, ACOT1, TRAF1, RPL36A, ADGRE2, CEP126, DBT, FYRD1, KCNA7, RASGRP1, OR4X1, SYNPR, RPL38, ITGB7, HMGB1, RBM8A, KCTD1, HM13, MCC, CRTAP, MROH1, CDS1, ADGRG2, DCTN2, C12orf43, RPS28, LPIN3, C2orf68, ENTREP1, SLC4A5, HSPD1, IDH3G, AFF3, CD101, CAVIN2, SH3RF3, SNAPIN, LIX1, UNKL, CNTROB, SUCNR1, TLCD5, SELENOP, HAPLN4, ZSWIM5, XYLT2, DNAJC5B, WBP1L, ABHD11, TMEM92, RUBCN, FSD1L, LARP1B, ALDH18A1, DNAJC8, CCDC142, CRYGA, CIT, SBNO1, RTF1, HGSNAT, CNGA2, C4BPA, FAM47E, TESMIN, SBF2, ELFN2, ANAPC4, KCTD21, PRKAA2, HEATR3, NEFM, RGS6, MAP9, EFNA2, ATG14, IRF4, MTCL3, MSH2, FBXL8, EPC1, SLC22A3, MIER1, CYB5D2, RPL13, SYT16, RNF168, FAM25A, SRSF6, CRTAM, IRX2, UTY, KRABD2, RAB11FIP5, GPR37L1, NECTIN1, ZBTB2, CBL, SLC37A4, GAL3ST4, KLK3, RBMS3, HCRTR1, RTBDN, LRPAP1, APOBEC3D, TUT7, MMP7, CCND2, TBCEL, RPL31, PPM1G, GLCE, BMPR1B, USF3, ATP6V0A2, MDGA2, SPAG8, IPO4, DZIP1, TNS3, MAP4K1, SOX11, DHDH, SFTA2, MOB4, PLEKHM1, SIGLEC6, WAC, ITIH5, FAM117A, LRRTM2, ABHD10, SLC35F1, ROGDI, BCL2L15, IGFBP1, ZFHX2, PRDX5, TUBA3E, FGF8, CABIN1, SARAF, NT5DC3, FMN2, PDXP, RNF182, PNRC2, ACVR2B, CEACAM3, REG4, SMAD5, PNPLA8, ZMYM6, OR4A47, TMLHE, SLC7A2, SOX6, SPAG4, KMO, ZNF440, YAP1, RFX3, AP4S1, MAP2, CACNG6, TFEC, USP3, CHD2, TBC1D31, PCDH15, CASC3, CRTC3, ATXN10, TIMP2, CARD9, RFC2, SLFN13, RGSL1, C3orf62, TTC21B, GRM3, EPCIP, PHYKPL, CBR4, ZHX1, PTEN, IGDCC4, PCDHB10, LRRC70, AGO1, SNX27, TTC9C, CYP20A1, JHY, TTI2, INPP4B, NFIA, DDX55, MAU2, ATP13A3, UBA52, EIF2S3, DHX15, N4BP3, NSD1, CERKL, ME2, REPS2, VPS41, RBIS, ENAM, CCR1, MAD2L2, ASPH, SENP5, MIDN, GIN1, GLS, CBX5, SPRYD4, MANBA, LIMS1, SEMA3C, YIPF6, WASF3, SMYD4, FERMT2, TEKTL1, PRPS1L1, SDC2, DCAKD, SLC35D1, HSPA5, DRC8, MAPK1IP1L, STK40, LIMK2, SGK3, OR5M11, IDH3A, ZNF566, EXPH5, AP1M1, CHRNB1, TNFRSF18, ARFGAP3, PANX3, CX3CR1, TRIM56, NLRP8, ZNF780B, ZFAND5, ERCC6, KCNH6, NFATC2IP, TMEM40, PRSS3, CFAP418, SHISA2, GPR107, SLC2A9, CACNG8, SH3GLB1, CLEC7A, KIAA0408, CPT1A, RPL9, DAOA, PLOD2, DDT, ABCA13, PARD6B, CD47, DAZ4, C8G, ART4, RTKN2, RPLP0, OR5D16, ZNF618, MED13, TBC1D5, NUP58, METTL21A, PPARA, PTPRC, CORO7, OR2T6, TPP2, CCDC34, TRDMT1, GDPD1, IL17RD, TSPYL4, MSR1, TCF20, VWA5B1, PPIA, G6PD, CLOCK, COLGALT1, MPHOSPH6, PPP3CA, CNBP, NAB1, DNAJC24, ZNF451, LASP1NB, FDPS, RAG2, HERC2, RAN, HAX1, TOM1L1, NSD2, SPAG9, TLCD2, IL1B, RNF215, DGKG, PHTF2, OSTF1, TEF, VTI1A, CPD, TTN, XRCC2, ITGA2, EML1, PCDH9, SEL1L, CTRL, XYLB, CISD3, VPS8, SAMHD1, APOBEC3A, SATB1, PHF11, EFNA5, GOLPH3L, DNAJC5, INSR, FRAT1, ARF1, RORA, ILF2, OR7A10, TSC22D3, BRD2, KCNK13, PRR30, RRS1, MFSD8, LAMC1, RASSF3, FBXL15, GPSM1, ECE2, SUV39H2, RPS17, OAZ1, CBLL2, PLB1, MAF, FAT3, LPCAT4, PRR5, PLEKHA5, GALNT1, KCNMB3, MYADM, PLA2G4D, IP6K3, SNX22, LHX1, ASTN2, SETD9, ATP6V0A1, BLTP1, REST, CPNE7, RBM12B, PRSS33, FOXL2NB, TRAF3IP2, BMAL2, PIK3CG, NOS3, ACSM3, TEAD2, CNOT6L, H2AC4, RCC2, TBX3, ZNF701, CFAP97, SNRK, TNFSF15, CR1, EIF4A1, ARSB, TBX19, ABCD1, CAMKK2, HERC1, KICS2, KCTD3, BCS1L, RAB11FIP2, NAV3, SLC36A1, ETNK1, SERPINB9, KSR2, KCNQ4, PHAX, CD151, KLHL32, CACNA1I, SLC22A15, CNKSR3, LNPEP, IFT70A, TRRAP, OLFML2A, FOXC2, RPL18, EPS8, DCLRE1C, MTF1, TMTC3, NRXN1, ZNF84, SPTAN1, SMPDL3A, PVR, FAM47C, GIMAP8, C5orf24, OGDH, APOC2, TFAP2A, ACMSD, ZNF599, FCMR, HEATR1, SLC15A2, C18orf54, BTBD9, PABPN1, SAYSD1, FRS2, ENTPD4, RC3H1, RMI1, PRMT3, GALNT5, KRT13, TLDC2, PRRT3, CREB3L1, TUBGCP2, OR7A17, PCBP3, ELN, POLR1A, PDIA6, DHTKD1, AAR2, LRATD2, KRTAP13-4, RAB11FIP1, PPP2R5D, TCHH, RPL23A, CD7, MARVELD1, ODAD3, EBNA1BP2, GLYCTK, KLHL20, OST4, PHC3, LAPTM4B, CORO7-PAM16, DDX17, TUG1, GDA, LRTM3, HPGD, PTPRE, NRF1, BDNF, IRF2BP2, LRRC58, DENND6A, FLI1, TPBG, RUNX1T1, GPM6A, ZWINT, SH3KBP1, ZNF532, CAPN9, SUFU, COX20, SNAPC1, COX15, PNMA2, VSTM4, HPDL, ATF7, TUBB, MARVELD3, GPI, C19orf73, PAK3, OR8I2, CEP295, CLEC4F, SLC5A6, PFDN5, API5, WDR43, DTL, PIGM, SH3PXD2A, TGS1, EYS, RALYL, MCTS1, SPRYD7, FAM177A1, SLC30A7, VANGL1, WDR33, KCNE3, PLPPR2, ZNF236, UBA7, PIGR, MPPED2, LRAT, FAHD1, OR2Z1, RBP1, RBM19, MAML1, GTF3C1, CWF19L1, KCNA4, PCLO, ZNF79, TSPAN14, KRT222, NUDT3, VAPB, FBXL5, CRIM1, DYRK1A, LYPD4, ATRAID, CXorf38, MRPL30, ABCA6, PSIP1, TFDP2, ADGRF4, XDH, PTCH2, BASP1, SELE, CAV2, PDK4, PTPN3, HNF4A, MPL, FBXL17, APOM, PI4K2B, DCLK1, PLK3, UBE2E3, ARHGAP25, ARHGAP35, ZNF814, HSF4, PKD2, CENPL, ARL6, RTN3, GPHRB, ZFR2, KNG1, CDADC1, RND2, PRXL2A, VCPKMT, SYT17, ITIH2, BBX, SANBR, XIRP1, PRSS1, METTL6, MTRFR, MPDZ, CACNB2, RPS10, CCDC102B, ADH5, IFT43, SHOX, PKD2L1, FFAR2, DOK6, CSNK1A1, ZGLP1, RIF1, MACROH2A1, GABRB2, PLEKHA7, TGIF2, BPIFB3, MYO5A, KGD4, ASPNAT, HEY2, HTR2B, SDHAF4, NUP188, DUSP19, ARHGAP39, USP51, SERINC2, TAOK2, MKLN1, TOGARAM1, LRG1, FOXO3, DEFB132, LRRIQ1, FBXO6, S100A13, PRKCI, DGKZ, CTNNB1, C17orf75, ANKRD1, BGN, COA7, UBXN2A, YTHDC1, MBOAT1, RGS7BP, SACK1A, CSMD3, PKNOX1, PROSER3, SLC7A14, WIPF2, SORBS2, PC, ANK3, GTF3C5, KAZN, CTSO, TMEM39A, FAM169A, PCSK5, ACP3, KAT2B, IGF1, DSTYK, SLC16A1, IKZF4, FUBP1, ERP27, ATP2A2, PTPN7, MACC1, SAA2, CDC7, SIK3, C1RL, CAPN5, TMEM209, MYL1, ELMO2, ZNF430, AP1AR, ZIM3, ATP2B2, CEP41, PALM2AKAP2, CMIP, TTC7B, RPL10, PDP2, ANK1, RSPRY1, MAP1A, RPS15, RPSA, TNFRSF8, WBP11, BCORL1, PLD3, PER3, ZMIZ2, TFAP2C, NETO1, KLF12, RABGAP1L, ST8SIA1, GNG10, CKAP4, PLCB3, RPS6, DDX6, ANAPC16, MPP4, VPS53, RIMKLA, HECW2, RBBP5, TASL, ROS1, SLC71A1, RPS18, SREK1IP1, PADI1, KLHDC1, PCGF2, RPL15, GDAP1, TRIM13, CDIPT, TMEM120B, ZNF763, CLDN11, PSMD11, SLC35C1, NDUFB10, MEN1, PPP1R12A, NPHP1, LGALS8, MRPS16, ZNF133, BIVM, PRDM16, DOCK11, EYA3, POU2F1, CPM, MITF, DAZ1, DSEL, CELSR3, ZYG11B, POLR3G, PABPC1L2A, ZBTB40, YPEL1, CELF2, HAUS2, OR52E8, PIGB, GALP, UQCRB, ZBTB35, IRAK1, CREBBP, SIM2, FOXP4, ARPC1A, KIAA1549, ZNF841, EFNB1, DUSP7, TCF7, PRPS2, KIAA1143, FASTKD2, NPM1, NAPEPLD, RHOU, ATP5MC3, TMEM218, MUC6, ZNF320, MTG2, UBL3, TSPAN11, BAZ2B, RIOK2, KCNJ2, ZXDC, ZNF764, IPO9, DDX19A, NMNAT3, EARS2, TRPM8, MSH3, SPRY3, PXMP4, PLPP7, LRPPRC, TUBA3C, GCLM, BCAN, ZNF260, AP3B1, ZNF267, CARNS1, MIDEAS, MTNR1B, SCAI, NUDT15, RPL5, MYL12B
Column: elife-25237-supp1.xlsx-Growing-Unnamed_10
Caption: million mapped reads (RPM) threshold (details in Materials and methods; Figure 1—figure supplement 1A; **Supplementary file 1**)  LARP1 binding sites.DOI: http://dx.doi.org/10.7554/eLife.25237.016

Genes (1657): CAPZA1, KHSRP, HSPA8, TRPM7, ZNF440, SLC25A45, FSD2, FHL2, FBXL20, TUBA1B, LHX1, TMIE, PPA2, SRSF3, P4HA1, POLR1B, TENM1, ZNF662, AKAP1, GATC, STMN1, CDKN2B, HIF3A, TPM3, LRP2, GMFB, NPM1, IGSF3, ATP5MC3, FOXJ3, TDP2, PTCH2, GNG10, NME2, ASNS, RASA4, SORD, ZNF664, ANO10, HSPH1, TRAT1, PAK1IP1, BEND3, COL3A1, NSUN2, NFKBIA, FOXP1, MRE11, EI24, RPL21, AGPAT5, RPL37, FAT2, ARID5B, BRD8, PXDC1, FEM1C, ITGAV, AASS, EEIG1, MRPS10, BANK1, SRCIN1, MTPN, GSTP1, EIF4A1, TOB1, CEP41, RPL7A, ALG5, NR2C2, POLR2G, CSNK1A1, CLDN22, MAGOHB, ZNF451, CLEC2L, SLC35B4, RNF144B, ENDOD1, MALL, LRP3, RPL15, TPI1, RBMXL1, PSMA1, RBFOX1, BLTP3A, MIX23, FRG1, RBM4, LPIN3, CHMP2A, ZMIZ1, STRN3, CLCN5, NME1-NME2, KCMF1, RCC2, DNASE1, IGDCC4, ZNF407, MBNL3, EAF1, CLIC4, RNF2, MFSD12, GALNT2, FAM168A, GANAB, GTF3C5, MCC, RPS23, INHA, ZFHX4, TADA1, OR6C75, ZNF555, CORO1B, MAK, SCNN1A, ZNF148, GPX4, EYA3, SUSD6, TOMM22, POLR1F, VWF, SET, XPO4, PRKAR1A, EIF4H, HNRNPH3, SPOCK2, SZRD1, ABCC9, NOTCH1, TUBA1A, NSL1, NCMAP, XPO1, SCNM1, LHFPL4, AHR, OLFML3, RASGRP1, SENP5, SLC25A37, TSPYL1, TAPBP, RASGRP4, CREB3L1, XK, PPP3CC, PLSCR4, MYO5C, RTL10, SLC24A2, ATP1B2, PSD3, FAM131A, CLPTM1L, TAPT1, CCNT1, SLC26A2, ATP5MF, KLHL11, LDAF1, GABRB2, SKIDA1, LPCAT1, EXOSC6, PTER, TOMM7, RPS28, RETREG3, ACTR10, RPS15A, ASPH, TCF3, ATP13A4, NPS, RFESD, ZNF24, WDR36, BCAP31, ROBO2, FUT2, KMT5A, SLC39A1, HNRNPL, WFS1, DOK7, G6PC2, NEMP2, RPRD2, DNAH11, XYLT2, DNAH1, LMOD3, JRKL, COX7A2L, SERPINB1, THAP2, ARF6, CHEK2, CHCHD3, TMEM9B, ATP8B1, CD163L1, RPL11, CEP128, DOCK4, RORB, MBOAT1, BMP8B, GOLGA3, TPT1, HP1BP3, VGLL3, IPO9, TMEM200A, FANCD2, FOXL2NB, DCT, RANBP1, SLC12A7, PDIA4, MTFMT, GRAMD2B, BTBD9, SBF2, SLC25A3, HMGA1, CDIN1, NTPCR, PUS7, PTPN4, FMN2, POGLUT1, TTLL1, ST8SIA4, CLMN, SEMA3E, UROC1, KCNJ2, RPS20, TIPE1, POU3F4, PTDSS2, ADGRD1, VPS35L, TIPARP, BCKDHB, RPS6KB1, ARHGAP45, TAS2R50, EPB41L4B, PGM2, HEXB, NFIB, ENAH, GNA13, CA12, TRMT9B, IYD, NF2, DIAPH1, LAMA5, MSL2, CA5B, H3-3B, TUBB, ATP6V1C1, ZXDA, CDC42BPA, RPL13, SPECC1, POLR3E, UBAP2L, IMMT, ACTBL2, PAPOLA, CHMP3, RAC3, TAF1, SHOX, RPLP2, NTAN1, ATAD3C, MED14, XRCC4, MAGEA3, TTPAL, CRTAP, RC3H1, RPL29, NDFIP2, PSD, GIGYF1, GTF2E1, GIGYF2, PHC1, LMAN1, BMPR1A, SLC25A53, FRMPD4, FAHD2A, MTFR1, EMC10, DPYSL4, CALCOCO2, HPSE, TMEM117, TMEM178B, EIF4EBP1, ARSB, RACK1, FBXO48, NBPF15, TMED10, THEMIS, MFAP3, PRPH, TRO, SLC38A2, SLCO2A1, R3HCC1L, MAST4, PAIP1, ZMPSTE24, XKR9, HSF5, HNRNPM, PAQR8, CHST6, ARHGAP11A, GLIS2, EPPIN, COX6B1, OTUD3, TMEM86A, PDIA6, BSG, RPS21, ZNF26, PRKG1, CABLES2, SCO1, LMLN, SESN1, ZBTB39, ANGEL2, ATP8A1, CRCP, RHOB, RBM33, MDN1, ZNF793, STMP1, ZNF268, PARK7, CLCN3, KIAA0513, UBE2N, DZIP3, RBM8A, LYST, MPRIP, FYRD1, PPIP5K1, SYN1, ACBD7, TP53, WDR55, DUOX2, XPNPEP3, SPN, HPGDS, AKAP11, GNB4, RAP1GAP, TEX261, SEC22B, DDX39B, BLOC1S2, MSR1, LRRC1, TUFT1, PGM1, NUCKS1, FAHD1, HERC5, PLCZ1, GLTP, ST8SIA1, FLI1, ANP32B, SCAND3, ATP6V0A1, POLQ, DNAH14, SLC5A5, SEC23IP, NR3C1, CFL1, OSBPL11, SRD5A3, MGAT2, PGPEP1, RPLP0, HBQ1, GJA10, GTPBP2, SEMA5A, CALHM2, RNF14, RFX4, POU4F1, SLC18A2, ARL6IP1, ENSA, NOL9, DUSP18, RPS8, SLC41A1, FAM107A, WWC2, PHACTR2, JAGN1, PRKAB1, EEF2, KCNJ14, TMCC1, MAP4K4, RUNX1T1, EFNA2, FHIP2A, HSPA9, ADAMTS20, POLR2J2, CDC25B, RPL26, MAF1, MC2R, CDH6, LRPAP1, MACC1, CSDE1, DCAF10, SLC39A10, ILF2, PSMC3, NSA2, ELOVL1, RPL13A, HLA-C, VEGFD, HUWE1, ATP7B, CSKMT, CNTNAP2, GDAP2, SMN2, PID1, ZNF423, ACTG1, PCSK6, HDAC9, RPS29, DTL, ASB1, LRRC32, ATP13A3, FLYWCH2, PCDHGC4, MDM4, ZNF630, B4GALT2, GK5, FAM78A, DYNLT5, EIF3C, RIT1, GINS4, MYL6, KLHL14, GAREM1, MGA, ZNF682, PCDHB16, PCGF3, RPS25, SETX, URI1, CLSTN2, LPAR4, COL1A1, ZNF492, PRMT2IP, SLC9A6, SRPRB, CD8A, AFAP1, CHST13, UTP11, STX16, ZNF264, VHL, RPL36, WSB1, WASF2, PAFAH1B2, TWF1, KDM3A, MGST3, SDSL, TCF4, DDX18, RFLNA, PPP6R1, UBL3, OXR1, PSENEN, TECR, HNRNPUL1, MRPS14, MAP4K2, IL13RA1, PIRT, HEY2, SBNO1, PNPLA1, SLC26A4, SCN2A, DKK1, FAM114A1, CHD6, ADGRL3, IQSEC3, FBXO36, POU2F2, CACHD1, DORIP1, TAC4, CORO1C, RASSF8, KCNJ16, CYP26B1, FAM217B, HMGB3, FAM222B, BRD3OS, GALNTL6, SLC4A8, ARL4D, PAQR5, HSPD1, RBIS, CLEC16A, PPP1R10, ATP1B1, MMS22L, ZNF699, IQGAP3, TMUB2, PAIP2B, ARNT, B3GALNT1, CYCS, KLHL28, UBE2H, CCDC144A, SPAG6, CCNDBP1, ALPK2, PAX8, AJUBA, SNRPE, MGARP, NAA30, ZUP1, KDELR1, UBE2NL, CFDP1, ZNF80, FKRP, ALDH16A1, KIFC3, CELF4, PUM1, TLE6, MT1X, SALL2, OSTF1, SPMAP1, HNRNPU, SLC36A2, GSPT1, HLA-G, LYPLA1, POTEF, RPL41, CISD3, ADAM22, PCNX3, PLCL1, RFLNB, AK4, LHX9, HM13, EMP2, LDHAL6A, VANGL1, SKP2, NBR1, C1QBP, TRMT112, STAP2, TNPO1, RDH11, ERGIC3, GREM1, NOL11, GNG4, SKIL, ANKRD53, PPM1A, DSEL, PIGU, APH1A, RNF168, OPA1, POU2F3, NAA15, NLN, HERC2, SC5D, CYP20A1, F9, STRN4, POLR1A, TRPM5, COL5A2, FXR1, POTEJ, RAB12, KIAA1143, SDAD1, MSANTD4, SFXN1, ATP6V1G1, APOL6, MRGPRF, EPB41L3, RPS11, PKIB, COQ6, ZNF805, MTHFR, PHLDA1, DPY19L4, RPL18, N4BP1, ASAP3, UQCC3, MAVS, FAU, CD109, MESD, FSHB, CACNG8, AP1S1, MYO10, GFUS, GRINA, OR6P1, NXPH3, LUZP2, ZNF229, ZSWIM5, TAF1D, EIF4A2, TTC28, SMIM10, MARVELD1, XIAP, ETNK1, CDV3, PLPP4, SENP2, EIF4G2, CTC1, RPL39L, CARD8, ANKRD45, PTGES3, ATAD1, SSR4, PI15, RNF121, ARHGEF6, SMIM20, TAF7L, RPL35, NKX3-1, RFPL3, DRC8, CENPM, LRRC41, BCL10, BCL2L15, BRMS1, CACNA1A, CDK1, ABCC1, ARNT2, ZWINT, NUP42, ZNF254, MORC4, RPL37A, KIAA0825, NDC80, EDDM3A, ELMOD3, CTNNB1, RPS6, PGPEP1L, SLC46A1, SSPN, PPIA, TRPM1, NDUFA12, FOXK1, STIL, ARHGEF1, ZNF439, BCL2L14, WDR44, LEF1, ADRB1, TOR1AIP2, SUMF2, MTR, SPDYA, SOX12, FAXC, SETD9, SLC66A2, CCDC51, FLT1, NIPBL, TGOLN2, DCUN1D3, RPS6KB2, SLC35E1, EYA4, PPHLN1, DNAL4, FGF8, USP22, SOX11, GABRA4, ULBP1, TMEM45A, RTN3, RPS13, CNTN2, RBM5, SLC48A1, KCNMB4, SPTAN1, NYAP2, RAP2C, CREBRF, PCLAF, GCC2, NECAB1, TUBA1C, INTS3, TSHZ2, ZSWIM6, MMP16, RPL4, WDR47, AHCY, CLINT1, GAB3, DEGS1, RPL9, VIM, RASL10B, SSR2, FOXA1, SALL3, ST6GAL2, INHBB, FGF5, MRPL33, ABHD17B, RBM3, UBE2R2, UBA6, YAF2, CXXC4, PKIA, TNRC6B, PURA, GPRIN3, DEPDC1, HOXB8, EFNB3, MICOS10, MRGPRE, PABPC1, OXA1L, PARP6, PDE6B, SUZ12, RPS5, CNOT7, PIK3R2, MED12L, PCSK2, H3-3A, SLC1A2, UBA52, VARS1, LAT2, TRAF2, CMTM8, HNRNPDL, IQCJ, ZNF35, SEC61A1, GNS, SMO, FANCI, UHMK1, TFAP4, TPP1, SRSF9, ETNPPL, AADACL3, C2CD4D, RPL23A, ZMYND11, REEP5, ANO5, KLHDC1, RNF141, MORN3, ID3, POLR2D, TRA2A, CNNM4, SERPINA12, XRCC5, TMA7, NUP43, SLC31A1, ABHD14B, TBL1XR1, MUC20, THOP1, EIF5A, YARS1, DNAJC25-GNG10, RPS4X, RPS12, SERF2, ADA2, SUMO2, TMCO2, TASP1, PCDHB2, ZHX1, NHSL1, REV3L, SASH3, SGPL1, AKAP5, RELL1, ERN1, ELOVL6, TCF24, PODXL, ZNF143, RASGRF2, PLEKHM3, PTMA, DGCR8, KSR2, PLEKHG6, DAPP1, INPP5B, PDE7B, R3HDM1, UVRAG, ZXDC, MPP7, WBP1, CCT8, CCDC110, SYNRG, SRCAP, CEP126, SEC24C, ZC3HAV1, SYT11, NBPF3, KAZN, CRISPLD2, FKBP10, ATR, OVGP1, NCAPD2, ITCH, TAF8, ZDHHC9, SMAD2, MYO1H, OCRL, TFDP2, UBE2E3, DLX6, LDHB, OR5AN1, PDCD4, TRIM65, POTEM, ZNF608, OTOGL, UQCRB, PLEKHA1, RBMS2, RPS16, ERBB4, SUMO3, SLC38A8, KLLN, PARD6B, SNRPF, HJV, RPLP1, MED29, UGGT1, NBPF12, OR2G2, EPHA3, RPF2, PRKAG1, CBL, TMEFF2, SSR3, MTDH, ATP1A3, RPSA, FAM217A, PAQR7, GABRB1, PTGER3, EBF1, TMEM38B, ETV6, RIN2, C5orf63, VSTM4, TAT, C10orf67, CALM1, ACTB, NAA38, RER1, GRIA4, FAM91A1, NF1, ZNF562, FAR1, KLHL20, OCLN, UBFD1, RPS15, GRIA2, WNT16, LRRTM4, PXMP4, CC2D1B, OPHN1, PRPF40A, ERCC1, ATF6B, HNF4A, PSME4, CASP14, TRPC7, TADA2A, FAT3, CDC42, SLAMF7, GPR158, RPS3A, NCAM2, LURAP1, DIP2B, STAT2, SNAP23, PRLR, MIMS1, SH3KBP1, SLC5A7, MBD2, NUDT4, NEBL, CCL28, CACNB2, QKI, KPNA4, PPRC1, RPL27A, SOCS4, IGSF10, WIPF3, H3-5, RPL22, LGI2, TMTC3, PCDH15, CALU, CHP1, SLC5A1, LRRC75A, LRRK1, RFX2, CKAP4, C1orf198, TXNDC12, RPL6, UST, TMEM120B, BUB3, MACF1, IPO7, STRC, PNMA2, MSRB3, PLPPR1, OR9I1, RAB1A, HECW2, RPS14, FGB, AEBP2, LUZP1, PSMD6, HOMEZ, NUDCD1, DMXL1, CLEC2D, EEF1A1, VMA21, IFNAR1, HAUS5, OSMR, PRTG, ALG10B, SNX22, SMIM19, PPP1CC, C1GALT1C1, NONO, CALR, DESI1, LMOD2, PHF6, KCTD7, STX11, TPD52L2, ACBD3, STAT3, TENM3, ZSWIM8, TM4SF20, POLI, DNAH8, MTPAP, GPRC5A, TBC1D24, ZBTB8A, LAPTM4B, ABCA12, SLC38A4, PRKCA, FOXA2, ACADS, SSRP1, PTGR3, DHFR2, FOXN3, MIPOL1, NAIF1, CDIPT, PEAK3, ENTPD7, OCSTAMP, AGL, SAMD4B, AKNA, P2RY1, ZNF286A, SLC41A2, MEIS1, RNF34, FOLH1, FOXRED2, SLC17A4, PCDHA5, CCNYL1, CRX, SRP54, COL6A5, CLN6, NOCT, IGF1, SGO2, TAOK1, PBX1, RPP30, CENPS-CORT, BOD1L1, RAB2B, CEACAM7, KDM6A, TNPO3, ANKRD1, FURIN, C8orf34, CATSPERT, SMN1, PLPPR2, DDX52, ZNF417, SHMT2, SPACA1, IGFBP5, TAMALIN, CYB5R3, MCF2L2, OR10A2, ZNF589, SENP7, RNF7, TPR, RBL1, C16orf54, HNRNPA2B1, PPP1R14C, CEBPZ, PTBP1, CLGN, STT3A, MRPS31, KRAS, FASTKD3, C11orf58, TCP11L2, CEP68, GRSF1, PSPH, C18orf32, GAN, ZC3H12C, SERAC1, ECM2, TMEM220, UNC13D, ZNF568, TBC1D20, ZNF121, CRNKL1, KCNQ3, TMEM182, EIF4E, MS4A10, PCBP2, KMT2B, THAP5, NUDT11, ATP1A1, PHGR1, TMEM33, UBQLN1, RBBP4, ZHX3, DNAJC10, SLC2A10, MAGT1, FLRT3, ERBB3, SLC25A6, NBPF9, PKM, UPK3BL1, PPARD, CASS4, VIPR2, MIDEAS, BMS1, TMOD1, TSPEAR, SAAL1, ALKBH5, TIAM1, PCLO, SORCS3, TRIM44, NFATC4, VENTX, SRP9, SCN1A, RPL38, CHUK, SLFN13, CTBP2, PTGS2, SLC25A36, HDAC1, ADARB1, SLC35F1, TMPRSS2, PTEN, CACNA1I, RBBP5, HSPA1B, SIGLEC5, SREK1IP1, ACVRL1, ALDH8A1, MIB1, EMD, SIGLEC14, PIK3C3, MAP2K1, PPP1R2, EIF3I, LRPPRC, DENND10, PCDHB3, RPS2, FECH, DCAF5, RGS7, CCDC62, RHBDD1, SETD5, DDX1, POTEI, CD3G, OGN, NMNAT2, PAK3, COASY, CAVIN2, AUNIP, ANKRD12, GSDMA, ZBTB47, GNRHR, NOB1, ANPEP, L2HGDH, GRAMD1B, NHERF2, EPM2AIP1, TIMMDC1, PEG3, MFSD8, MIER1, TCAF2, WHAMM, GALK2, GTF2A1, CASKIN1, CD47, PPP2R5A, NPTX1, NBPF11, SH2D4A, RASSF9, TACR1, PIGC, AFMID, COMMD2, CRIM1, MAST3, ATP5ME, MMAB, DIP2A, GPR83, CRIPT, POGZ, ZNF85, DIAPH3, SH3BP2, RTL1, GABRP, MTA2, CNIH4, ABHD14A, BRIP1, MEFV, ARL6, ANP32E, AMY2B, DSTYK, AP3D1, STAT5B, SIDT2, WDR12, NCKAP5, KIAA1549, SPATA13, PLEKHA7, FTH1, PTPRB, RPL27, USP46, C2orf68, MGAT3, MRPS35, PLAC8, JCHAIN, TNS4, PIGR, MYOG, OPALIN, TLCD2, RPL30, CBX1, RPL14, SPON1, PAPPA2, TAL1, FMNL2, PI4KA, RAB21, WDR33, MXI1, SLC25A5, R3HDM2, DELE1, TMBIM6, CUL5, SSB, TFPI2, ABHD3, GABARAP, VAMP4, NFAT5, PRND, NEK9, SDC4, CLDND1, RYR2, TRIM56, HERC4, RPL10, SPATS2L, MAP4, CDC42SE1, C15orf40, B2M, CEACAM8, TMEM87B, MEX3A, TMEM123, TTBK1, SNRPB, SLC22A15, MYL6B, LILRA5, DYRK2, INO80D, PRRC2B, CPEB1, RBM42, STK33, MYOD1, TMED9, SSBP1, FERMT2, TEAD1, HIC2, TLR3, SSR1, ATF3, PNLIPRP1, CPPED1, MTAP, CHCHD2, AFAP1L2, PLEKHG4, PLXNA4, ZNF829, TNPO2, MCM3AP, ARFGEF2, TSR2, PPP1R9A, CNKSR2, VAPB, ALDH1A2, SH3TC2, ABCC5, POLR3B, ATP1B3, RHOF, EIF2S1, METTL21A, NOD1, PSMB5, TMEM254, DTX3L, SNX8, SP110, CTNNBIP1, SUN1, DARS1, FOXP4, MBTD1, MTERF4, PHF21B, B3GLCT, RIPOR3, SMIM12, DST, MICAL2, RPL17, BCL11B, TECTA, LTB4R, DDX6, RAB7A, SRSF10, USP15, ADTRP, WTAP, ZNF764, PPP1CB, OR51E2, TAX1BP1, MBOAT7, PCSK5, SYCP2, RAN, GKN1, RPL32, KCNAB1, BPI, TNFSF10, HS2ST1, RHBDF1, PRRC1, LHX6, TRIQK, TNFRSF1B, ACVR2B, SPRR1A, USP37, PHF14, CNKSR3, TMA16, NALCN, FAHD2B, ELANE, AAK1, CNOT6L, HSP90AA1, TRAF3IP2, NUP98, RPL31, ADAT2, GSTM3, RPS18, AKAP19, CRISPLD1, ATP1A2, ZNF678, GNG7, PAGR1, PGRMC2, CLDN6, SOD1, GARIN2, SOX4, RPS17, SMARCC2, ITSN1, UGDH, RPS27, WAC, ACOX1, MAPK14, MEST, CERS2, VAMP2, RNF144A, NAALAD2, MTHFD2, TNFSF13, APOBEC3D, RNF19B, KCNH2, SGSM2, KCNMB3, ANKRD22, YWHAE, BMP8A, POTEE, ABCA8, UNC13A, LTAP1, NOP53, ERLEC1, GTF2F1, LSM14A, IFNAR2, TRIM13, CCDC141, GTF2A2, CLEC20A, RNF125, ZNF585B, HOOK3, FNDC7, HSP90AB1, LIPM, ALDH1B1, TCEA1, ZSWIM7, EPB41, COX20, PDIA3, RHBDF2, ZNF506, TPD52, ANP32A, GKAP1, NLGN1, GOLGA7B, DCAF16, LSM12, RRM2B, LEPROT, NDUFS8, ST7, HLA-A, EIF3CL, EEF1G, CFLAR, VSNL1, TMEM192, SIN3A, RWDD2B, FBXO30, EDRF1, AKAP10, CCND2, BTF3L4, UBB, MYH4, RPL39, AKAP12, TTN, ZFX, TMEM38A, NXPE3, ARHGAP4, HIGD1A, CCNG1, UBR3, KPNB1, SNCA, FLT3, ALDH7A1, TXLNA, SDC3, BCR, TDRD9, RPS24, ME2, ARMC3, SLC16A4, ERLIN2, FASTKD2, OSTM1, RPS27A, FOXF2, ANK1, PPIP5K2, RBMX, POLR3G, COL11A1, RUVBL1, CKB, BCLAF1, HBS1L, ZXDB, CSMD2, HGH1, ENPP1, C9, TERF2, NFIX, SAMD12, ZNF2, NR2F2, PDK3, VPS13B, PPP6R3, PDE4B, ATP6V0A2, GPR37, ADGRL2, SHISA9, SCAF4, HNRNPF, ABCB5, NPY5R, AGO1, LRRC27, LRRC4, RPS7, HSPA5, POU2F1, ITIH2, REM1, DNM1L, SI, HYCC1, PALM2AKAP2, PLXNA3, OTUD7B, MAGEA6, NKX6-3, GNL3L, ZFP91, ELFN2, APAF1, ZBED8L, GNAI3, CCSER1, RGMB, ZMAT3, MAGEA12, UBE4A
Column: elife-25237-supp1.xlsx-mTOR_inactive-Unnamed_10
Caption: million mapped reads (RPM) threshold (details in Materials and methods; Figure 1—figure supplement 1A; **Supplementary file 1**)  LARP1 binding sites.DOI: http://dx.doi.org/10.7554/eLife.25237.016

Genes (12): RPS24, RPSA, RPL13, RPS6, RPL26, RPS12, RPL21, RPL4, RPL17, RPS17, RPL32, RPS2
Column: elife-25237-supp4.xlsx-5_TOP_and_LARP1_binding_sites-Unnamed_0
Caption: instead, LARP1 binds predominantly at the 3’-most end of 5’UTRs (Figure 1C and H; **Supplementary file 4**)  Location of 5’TOP/5’TOP-like and LARP1 binding site in select 5’UTRs.DOI: http://dx.doi.org/10.7554/eLife.25237.019

Paper: PMC5484620 (part 2 of 2)
